Gene lists read by software from the paper's tables and supplementary files (Rummagene). Names were converted to human gene symbols, whatever the organism studied; row order is not kept.

Genes (5): CCL2, CCL3, CCR1, GAPDH, IL1B
Column: 12903_2025_6688_MOESM1_ESM.docx-0-Unnamed_0; 12903_2025_6688_MOESM2_ESM.docx-0-Unnamed_0

Paper: PMC12341288
